Paper: PMC9698019
Gene lists read by software from the paper's tables and supplementary files (Rummagene). Names were converted to human gene symbols, whatever the organism studied; row order is not kept.

Column: sensors-22-08965.pdf-2-Table_2_Cont
Genes (5): C2, C3, C4A, DIO2, DIO3
